Paper: PMC6466108
Gene lists read by software from the paper's tables and supplementary files (Rummagene). Names were converted to human gene symbols, whatever the organism studied; row order is not kept.

Column: ddy440_hmg_table_s4.xlsx-JASPAR_analysis-Unnamed_9
Caption: Click here for additional data file
Genes (314): ALX3, AR, ASCL1, BARHL2, BARX1, BHLHE22, BHLHE23, BHLHE40, BSX, CDX1, CDX2, CEBPA, CEBPB, CEBPD, CEBPE, CEBPG, CENPB, CLOCK, CREB1, CUX1, CUX2, DBP, DLX6, DMRT3, DUX4, DUXA, E2F1, E2F2, E2F3, E2F4, E2F6, EBF1, EGR1, EHF, ELF1, ELF5, ELK1, ELK4, EMX1, EMX2, EN1, EN2, EOMES, ESR2, ESX1, ETS1, ETV2, ETV3, ETV5, ETV6, EVX1, EVX2, FEV, FIGLA, FLI1, FOS, FOSL1, FOSL2, FOXA1, FOXB1, FOXC1, FOXC2, FOXD1, FOXD2, FOXF2, FOXG1, FOXH1, FOXI1, FOXK1, FOXK2, FOXL1, FOXO3, FOXO4, FOXO6, FOXP1, FOXP2, FOXP3, GATA2, GATA3, GATA5, GATA6, GBX1, GBX2, GCM2, GMEB2, GSC, GSC2, GSX1, GSX2, HES5, HES7, HESX1, HEY1, HEY2, HIC2, HIF1A, HINFP, HLF, HLTF, HMBOX1, HNF1A, HNF1B, HNF4A, HNF4G, HOXA10, HOXA13, HOXA2, HOXA5, HOXB13, HOXB2, HOXB3, HOXC10, HOXC11, HOXC13, HOXD11, HOXD13, ID4, INSM1, IRF1, ISL2, ISX, JDP2, JUN, JUNB, JUND, KLF5, LBX1, LBX2, LEF1, LHX2, LHX6, LHX9, LIN54, LMX1A, LMX1B, MAFF, MAFK, MAX, MEF2A, MEF2B, MEF2C, MEF2D, MEIS1, MEIS2, MEIS3, MEOX1, MEOX2, MGA, MIXL1, MLXIPL, MNT, MNX1, MSC, MSX1, MSX2, MXI1, MYB, MYC, MYF6, MZF1, NEUROD1, NEUROD2, NEUROG2, NFAT5, NFATC1, NFATC2, NFATC3, NFE2, NFE2L2, NFIA, NFIC, NFIL3, NFIX, NFKB1, NFYA, NFYB, NHLH1, NKX2-3, NKX2-8, NKX3-1, NKX3-2, NKX6-1, NKX6-2, NOTO, NR1H4, NR2F1, NR2F2, NR3C1, NR4A1, NR4A2, NRF1, NRL, OLIG1, OLIG2, OLIG3, ONECUT1, ONECUT2, ONECUT3, OTX1, OTX2, PAX1, PAX3, PAX4, PAX7, PBX1, PBX2, PBX3, PDX1, PHOX2A, PITX3, POU1F1, POU2F1, POU2F2, POU3F1, POU3F2, POU3F3, POU3F4, POU4F1, POU4F2, POU4F3, POU5F1, POU5F1B, POU6F1, POU6F2, PRDM1, PROP1, PRRX1, RAX, RAX2, RBPJ, REL, RELB, RFX3, RFX4, RFX5, RHOXF1, RORA, RORB, RORC, RUNX1, RUNX2, RUNX3, SCRT2, SHOX, SNAI2, SOX10, SOX13, SOX15, SOX21, SOX9, SP1, SP2, SP3, SP8, SPDEF, SPI1, SPIB, SPIC, SREBF1, SRF, SRY, STAT1, STAT3, TBP, TBR1, TBX1, TBX15, TBX2, TBX21, TBX4, TBX5, TCF3, TCF4, TCF7L1, TCF7L2, TEAD1, TEAD2, TEAD3, TEAD4, TEF, TFAP2A, TFAP2B, TFAP2C, TFAP4, TFDP1, TFE3, TFEB, TFEC, TGIF2, THAP1, TP53, TP63, TWIST1, UNCX, USF1, USF2, VAX1, VAX2, VDR, VENTX, VSX1, VSX2, YY1, YY2, ZBTB18, ZBTB7C, ZEB1, ZIC1, ZIC4, ZNF24, ZNF263, ZNF354C, ZNF384, ZNF740
